Paper: PMC8807553
Gene lists read by software from the paper's tables and supplementary files (Rummagene). Names were converted to human gene symbols, whatever the organism studied; row order is not kept.

Column: fgene-12-796592.nxml--Gene_markers
Caption: variety of immune checkpoints, such as CD48, TNFSF4, TNFSF18, PVR, NECTIN2, CD274, and TNFRSF14 (**Table 4**)  Mutual-exclusivity analysis between EFNA3 and multiple-immune checkpoints in gastric cancerCD48TNFSF4TNFSF18PVRNECTIN2CD274TNFRSF14LGALS9CD200VSIRTNFSF9CD80PDCD1LG2CD86HHLA2CD70VTCN1ICOSLG
Genes (44): CD19 IL10 HLA-DRA KIR3DL1 MS4A4A KIR2DS4 HLA-DPB1 CCR7 KIR3DL3 IL21 BCL6 OCA2 VSIG4 IL13 IRF5 LAG3 CCL2 CTLA4 STAT4 FOXP3 CD68 KIR2DL4 HLA-DQB1 IL17A KIR2DL1 STAT3 CCR8 STAT6 STAT5B CD79A CD8A HLA-DPA1 CD3E CD86 CD2 KIR3DL2 GATA3 KIR2DL3 CD163 STAT5A CD8B CD3D STAT1 GZMB

Column: fgene-12-796592.nxml--B
Genes (18): CD200 TNFSF4 CD80 NECTIN2 CD86 CD48 VSIR VTCN1 LGALS9 TNFSF18 ICOSLG HHLA2 CD70 TNFRSF14 PVR CD274 TNFSF9 PDCD1LG2
